Paper: PMC8742108
Source: Rummagene, which extracts columns of genes from supplementary tables. Genes are given as human symbols even where the study used another organism, and not in the table's order.

Column: 41598_2021_Article_4176.nxml--Protein; 41598_2021_4176_MOESM1_ESM.docx-3-Protein
Caption: array analysis was carried out on the plasma from patients with invasive (n = **2**)  The median (range) concentration of each protein in plasma of cases and controls along with their area under the curve (AUC) value of single markersCFDFGF1FGF2DKK3sFRP3IGF-IIL-17BIP-10LEPLOX-1MIGMIP-1dOPNSyndecan-1WIF1
Genes (11): CXCL9 SPP1 WIF1 FGF2 FGF1 IGF1 CFD LEP DKK3 IL17B CXCL10
